Gene lists read by software from the paper's tables and supplementary files (Rummagene). Names were converted to human gene symbols, whatever the organism studied; row order is not kept.

Genes (1757): A2M, ABCA2, ABCA8, ABCA9, ABCB1, ABCC4, ABCC9, ABCG2, ABHD2, ABLIM1, ABR, ABTB3, ACOT11, ACOT7, ACSBG1, ACSL1, ACSS3, ACTA2, ACTB, ACTG1, ACTN4, ACTR2, ADAM23, ADAM28, ADAMTS17, ADAMTS9, ADAMTSL3, ADARB2, ADCY1, ADCY2, ADCY8, ADD3, ADGRA3, ADGRF5, ADGRL2, ADGRL3, ADGRL4, ADGRV1, ADIPOR2, ADIRF, ADRA1A, AFF1, AFF3, AGAP1, AGBL4, AGTPBP1, AHCYL1, AHCYL2, AHNAK, AK5, AKAP11, AKAP12, AKAP13, AKAP6, ALCAM, ALDH1A1, ALDH1L1, ALDOA, ALK, ALOX5, ALPK1, AMBRA1, AMER2, AMPH, ANGPT2, ANK1, ANK3, ANKDD1A, ANKIB1, ANKRD30BL, ANKRD37, ANKRD44, ANKS1A, ANKS1B, ANLN, ANO2, ANO4, ANXA6, AOAH, AOPEP, AP1S2, APBB1IP, APBB2, APC, APLP1, APLP2, APOD, APOE, APOLD1, APP, AQP4, ARAP2, ARF1, ARHGAP10, ARHGAP15, ARHGAP21, ARHGAP22, ARHGAP24, ARHGAP25, ARHGAP26, ARHGAP29, ARHGAP31, ARHGAP32, ARHGAP42, ARHGAP6, ARHGEF26, ARHGEF4, ARL15, ARL4C, ARL6IP5, ARPP19, ARPP21, ASAP1, ASIC2, ASPH, ASPNAT, ASTN2, ATF4, ATF5, ATG4C, ATG7, ATL1, ATM, ATP10A, ATP10B, ATP13A4, ATP1A1, ATP1A2, ATP1A3, ATP1B1, ATP1B2, ATP1B3, ATP2A2, ATP2B1, ATP2B2, ATP5F1B, ATP5F1E, ATP5IF1, ATP5MC2, ATP5MG, ATP5MJ, ATP6AP1, ATP6AP2, ATP6V0A1, ATP6V0B, ATP6V0D1, ATP6V0E2, ATP6V1A, ATP6V1B2, ATP6V1C1, ATP6V1E1, ATP6V1F, ATP8A1, ATP8A2, ATP8B4, ATP9A, ATRNL1, B2M, B4GAT1, BACE2, BACH1, BAIAP2, BANK1, BASP1, BBLN, BCAN, BCAS1, BCKDHB, BCL11A, BCL11B, BCL2, BEX1, BEX2, BEX3, BEX4, BGN, BHLHE41, BICC1, BLNK, BMP2K, BMPER, BMPR1B, BMPR2, BNC2, BNIP3, BRINP3, BSG, BSN, BST2, BTNL9, C10orf90, C1QA, C1QB, C1QC, C1orf115, C3, C7, C8orf34, CA10, CAB39, CABLES1, CABP1, CACHD1, CACNA1A, CACNA1B, CACNA1C, CACNA1D, CACNA1E, CACNA2D1, CACNA2D3, CACNB2, CACNB4, CADM1, CADM3, CADPS, CADPS2, CALCRL, CALD1, CALM1, CALM3, CALR, CAMK1D, CAMK2A, CAMK2B, CAMK2G, CAMK2N1, CAMKV, CAP2, CAPZB, CARMIL1, CASK, CAVIN1, CAVIN2, CBLB, CBLN2, CBX6, CCDC50, CCDC85B, CCDC88A, CCK, CCNI, CCNY, CCP110, CCSER1, CD14, CD34, CD53, CD59, CD63, CD74, CD79A, CDC50A, CDH10, CDH12, CDH13, CDH18, CDH19, CDH20, CDH5, CDH6, CDH8, CDH9, CDHR3, CDIP1, CDK14, CDK18, CDK19, CDK5R1, CELF2, CELF4, CEMIP, CEMIP2, CEND1, CEP128, CERCAM, CFAP54, CFH, CFL1, CFLAR, CGNL1, CHCHD3, CHD7, CHGA, CHGB, CHL1, CHN1, CHPT1, CHRM3, CHST11, CHSY3, CKB, CLASP2, CLDN11, CLDN5, CLDND1, CLIP1, CLIP3, CLMN, CLSTN1, CLSTN2, CLSTN3, CLTC, CLU, CMIP, CMTM8, CNDP1, CNKSR2, CNOT6L, CNP, CNR1, CNTN2, CNTN4, CNTN5, CNTNAP2, CNTNAP3, CNTNAP3B, CNTNAP4, CNTNAP5, COBL, COBLL1, COL11A1, COL18A1, COL1A2, COL25A1, COL4A1, COL4A2, COL4A3, COL4A5, COL5A3, COL9A1, COLEC12, COLGALT2, COX4I1, COX7C, COXFA4, COXFA4L2, CP, CPE, CPED1, CPLX1, CPLX2, CPM, CPNE4, CPNE8, CPQ, CPVL, CRACD, CRACDL, CRB1, CREB3L2, CREB5, CREG2, CRIM1, CRIP2, CRYAB, CSF1R, CSF2RA, CSGALNACT1, CSMD1, CSMD2, CSMD3, CST3, CTNNA2, CTNNA3, CTNNB1, CTNND2, CTSB, CTSC, CTTNBP2, CUX2, CXCL14, CYBA, CYFIP1, CYFIP2, CYP1B1, CYRIA, CYRIB, CYTH3, CYTIP, DAAM2, DAB1, DACH1, DAPK1, DCC, DCLK1, DCLK2, DCN, DDAH1, DDIT4, DDX24, DDX5, DENND1B, DENND3, DEPP1, DERL3, DGKB, DGKD, DGKG, DGKI, DGKZ, DIAPH2, DIP2B, DIP2C, DIRAS2, DISC1, DKK3, DLC1, DLG1, DLG4, DLGAP1, DMTN, DNAH7, DNAJC1, DNAJC5, DNAJC6, DNER, DNM1, DNM3, DOCK1, DOCK10, DOCK11, DOCK2, DOCK4, DOCK5, DOCK7, DOCK8, DOCK9, DOK6, DPP10, DPP6, DPYD, DPYSL2, DRC11, DSCAM, DSCAML1, DST, DSTN, DTNA, DUSP1, DYNC1H1, DYNLL1, DYNLL2, EBF1, EDIL3, EDN1, EEF1A1, EEF1D, EEF2, EFEMP1, EFNA5, EGFL7, EGFR, EID1, EIF1, EIF2AK3, EIF4A2, EIF4G2, ELAVL2, ELAVL4, ELF2, ELL2, ELMO1, ELOVL7, EMCN, EML4, EMP2, ENC1, ENG, ENO1, ENO2, ENOX1, ENPP2, ENTPD1, ENTREP1, EPAS1, EPB41L2, EPB41L3, EPB41L4A, EPHA3, EPHA4, EPHA6, EPHB6, EPN2, EPS8, ERBB4, ERBIN, ERC2, ERG, ERN1, ESAM, ESR1, ESYT2, ETNPPL, ETS1, ETS2, ETV6, EXOC6B, EXT1, EYA2, EYA4, F3, FA2H, FAIM2, FAM107A, FAM107B, FAM110B, FAM13A, FAM13C, FAM149A, FAM184A, FAR2, FARP1, FAT3, FAU, FBLN1, FBXL16, FBXL7, FBXW7, FCHSD2, FCRL5, FERMT1, FGD4, FGF12, FGF13, FGF14, FGFR3, FKBP2, FKBP5, FKBP8, FLI1, FLOT1, FLRT2, FLT1, FMN1, FMN2, FMNL2, FN1, FNBP1, FNDC3A, FNDC3B, FOCAD, FOLH1, FOSL2, FOXN3, FOXO1, FOXP1, FOXP2, FREM1, FRMD3, FRMD4A, FRMD4B, FRMD5, FRMPD4, FRRS1L, FRY, FRYL, FSTL4, FSTL5, FTH1, FTL, FUT8, FUT9, FXYD7, FYB1, FYN, G3BP2, GAB1, GAB2, GABARAPL1, GABBR1, GABBR2, GABRA1, GABRA2, GABRB1, GABRB2, GABRB3, GABRG2, GABRG3, GAD1, GAD2, GALNT13, GALNT17, GALNT18, GALNTL6, GAP43, GAPDH, GAS7, GDA, GDI1, GFAP, GHITM, GJA1, GLCCI1, GLI3, GLIS3, GLS, GLUD1, GLUL, GMDS, GNA14, GNAI1, GNAQ, GNAS, GNB4, GNG11, GNG3, GOT1, GPC5, GPC6, GPCPD1, GPM6A, GPM6B, GPR158, GPR37, GPRC5B, GPX1, GPX4, GRAMD1C, GRAMD2B, GRB10, GRB2, GRIA1, GRIA2, GRIA3, GRIA4, GRID2, GRIK1, GRIK2, GRIK3, GRIN1, GRIN2A, GRIN2B, GRIN3A, GRINA, GRIP1, GRK3, GRK5, GRM1, GRM3, GRM5, GRM7, GRM8, GSN, GSTP1, GUCY1A2, GUCY1B1, H3-3B, HCK, HCN1, HDAC9, HECW1, HEG1, HERPUD1, HHIP, HIF3A, HIGD1B, HINT1, HIP1, HIPK2, HIPK3, HIVEP3, HLA-A, HLA-C, HLA-DRA, HLA-DRB1, HLA-E, HPCAL4, HPSE2, HS3ST4, HS3ST5, HS6ST3, HSP90AA1, HSP90AB1, HSP90B1, HSPA1A, HSPA5, HSPA8, HSPB1, HSPH1, ICAM2, ID1, ID3, IDS, IFI16, IFI27, IFI44L, IFI6, IFITM2, IFITM3, IFNGR1, IGF1R, IGFBP7, IGLL5, IGSF11, IKZF1, IL18, IL1RAP, IL1RAPL1, IL1RAPL2, IL4R, IMMP2L, INA, INPP4B, INPP5D, INPP5F, IPCEF1, IQGAP1, IRF4, ISG15, ITGA1, ITGA6, ITGB1, ITIH5, ITM2A, ITM2B, ITPKB, ITPR1, ITPR2, ITSN1, JAM3, JAZF1, JCAD, JCHAIN, JUND, KALRN, KANK1, KAT2B, KAZN, KCNAB1, KCNAB2, KCNB1, KCNB2, KCNC2, KCND2, KCNH1, KCNH5, KCNH7, KCNH8, KCNIP1, KCNIP4, KCNJ3, KCNK13, KCNMA1, KCNMB4, KCNN3, KCNQ3, KCNQ5, KCNT2, KCTD1, KCTD16, KHDRBS2, KHDRBS3, KIAA0513, KIAA1217, KIAA1549L, KIF13A, KIF13B, KIF1A, KIF26B, KIF3A, KIF3C, KIF5A, KIF6, KIRREL3, KIT, KLC1, KLF12, KLF2, KLF6, KLHL32, KLHL5, KSR2, L3MBTL4, LAMA2, LAMA4, LAMP2, LANCL1, LAPTM5, LDB2, LDHA, LDLRAD3, LDLRAD4, LEF1, LGALS1, LGR4, LHFPL2, LHFPL3, LHFPL6, LIFR, LIMCH1, LIMS1, LINC02798, LINGO1, LINGO2, LMAN1, LMBRD2, LMO3, LMO4, LMTK1, LONRF2, LPAR1, LPAR6, LPCAT2, LPGAT1, LPP, LRCH1, LRFN5, LRIG1, LRMDA, LRP1B, LRP2, LRRC3B, LRRC4C, LRRC7, LRRK1, LRRK2, LRRN1, LRRTM3, LRRTM4, LSAMP, LUZP2, LY6E, LY6H, LY86, LYN, LYNX1, MACF1, MACROD2, MAG, MAGI2, MAML2, MAML3, MAN1A1, MAN2A1, MANBA, MANF, MAP1A, MAP1B, MAP2, MAP2K1, MAP3K5, MAP4K4, MAP4K5, MAP7, MAPK1, MAPK10, MAPK4, MAPRE3, MARCHF1, MAST3, MAST4, MBNL1, MBNL2, MBP, MCL1, MCTP1, MDFIC, MDGA2, MDH1, MECOM, MED12L, MED13L, MEF2A, MEF2C, MEGF11, MEI1, MEIS2, MERTK, MFSD2A, MGAT4A, MGAT4C, MGLL, MGST1, MIS18BP1, MKLN1, MKNK1, MLF2, MLIP, MLLT11, MMP16, MOAP1, MOB3B, MOBP, MORF4L1, MPPED2, MRTFB, MS4A6A, MSI2, MSN, MSR1, MSRA, MT1E, MT1M, MT2A, MT3, MTCH1, MTDH, MTHFD1L, MTPN, MTSS1, MTSS2, MTURN, MTUS1, MTUS2, MVB12B, MYDGF, MYH9, MYL6, MYO16, MYO1B, MYO1D, MYO1F, MYOF, MYRIP, MYT1L, MZB1, NACA, NALF1, NAMPT, NAP1L1, NAP1L2, NAP1L3, NAPB, NAV1, NAV2, NAV3, NBEA, NBEAL1, NCALD, NCAM2, NCDN, NCEH1, NCK2, NCKAP1, NCKAP5, NCOA7, NDFIP1, NDRG1, NDRG2, NDRG4, NDST3, NDUFS5, NEBL, NECAB1, NEDD9, NEFL, NEFM, NEGR1, NELL1, NELL2, NETO1, NFASC, NFAT5, NFATC2, NFE2L1, NFIA, NFIB, NFKBIA, NHERF2, NHS, NHSL1, NIBAN1, NID1, NKAIN2, NKAIN3, NLGN1, NLGN4X, NLGN4Y, NLRP1, NOL4, NOTCH3, NOVA1, NPAS3, NPL, NPTN, NPTX1, NPTXR, NR2F1, NR2F2, NR3C2, NRCAM, NRG1, NRG3, NRGN, NRIP3, NRXN1, NRXN2, NRXN3, NSF, NSG2, NT5DC1, NTM, NTNG1, NTRK2, NTRK3, NUAK1, NUCKS1, NUDT3, NUDT4, NUMB, NXN, NXPH1, NXPH2, NYAP2, OCIAD1, OLFM1, OLFM3, OLIG1, OOEP, OPCML, OPHN1, OSBPL1A, OSBPL3, OSBPL6, OSMR, OTUD7A, OXR1, P2RY12, PABPC1, PACRG, PACSIN1, PAG1, PAK1, PAK3, PALD1, PALLD, PALMD, PAM, PAMR1, PAPSS2, PAQR8, PARD3, PARD3B, PARP14, PARP8, PCBP3, PCDH11X, PCDH15, PCDH7, PCDH9, PCLO, PCMT1, PCNX2, PCSK1N, PCSK2, PCSK5, PCSK6, PDE10A, PDE1A, PDE1C, PDE3A, PDE3B, PDE4B, PDE4D, PDE7B, PDE8A, PDE8B, PDGFD, PDGFRA, PDGFRB, PDIA4, PDIA6, PDLIM5, PDP1, PDZD2, PDZRN3, PDZRN4, PEA15, PEAK1, PEBP1, PECAM1, PELI1, PEX5L, PFDN5, PFN1, PGAM1, PGM2L1, PGRMC1, PHACTR1, PHLPP1, PHYHIP, PIAS1, PICALM, PID1, PIEZO2, PIK3AP1, PIK3R5, PIM2, PINK1, PIP4K2A, PIP5K1B, PITPNC1, PJA2, PKM, PKP2, PKP4, PLAAT3, PLCB1, PLCB4, PLCE1, PLCH1, PLCL1, PLCL2, PLCXD3, PLD1, PLD3, PLD5, PLEKHA5, PLEKHA7, PLEKHB2, PLEKHG1, PLEKHH1, PLP1, PLPP3, PLPP4, PLPPR1, PLPPR4, PLSCR1, PLSCR4, PLXDC2, PLXNA4, PNMA2, PNMA8A, PODXL, POLR2F, PON2, POU2AF1, POU2F2, POU6F2, PPFIA2, PPFIBP1, PPIA, PPIB, PPM1H, PPP2R1A, PPP2R2B, PPP3CA, PPP3CB, PRDM1, PRDM16, PRELID2, PRELP, PREPL, PREX2, PRICKLE1, PRKAG2, PRKAR1A, PRKAR1B, PRKCA, PRKCB, PRKCE, PRKCG, PRKCH, PRKG1, PRNP, PRODH, PROX1, PRR16, PRRX1, PRUNE2, PSAP, PSD3, PSEN1, PTBP2, PTCHD4, PTEN, PTGDS, PTK2, PTK2B, PTMA, PTN, PTPN1, PTPN12, PTPN2, PTPRB, PTPRC, PTPRD, PTPRE, PTPRG, PTPRJ, PTPRK, PTPRM, PTPRN, PTPRN2, PTPRO, PTPRT, PTPRZ1, PURA, PXK, QDPR, QKI, R3HDM1, RAB31, RAB3A, RAB3C, RAB6B, RABAC1, RAC1, RACK1, RALGPS2, RALYL, RAN, RANBP3L, RAP1A, RAPGEF1, RAPGEF5, RAPH1, RASAL2, RASGEF1B, RASGEF1C, RASGRF2, RB1, RBFOX1, RBM47, RBMS1, RBMS2, RBMS3, RBPMS, RCSD1, REEP5, RELL1, RELN, RERG, RETREG1, RETREG2, REV3L, RFTN2, RFX3, RFX4, RGS12, RGS20, RGS4, RGS5, RGS6, RGS7, RHBDD2, RHBDF2, RHOA, RHOBTB3, RHOC, RIMBP2, RIMS1, RIMS2, RIN2, RIN3, RNF11, RNF13, RNF130, RNF144B, RNF149, RNF150, RNF152, RNF187, RNF220, ROBO1, ROBO2, RORA, RORB, RPH3A, RPL10, RPL10A, RPL11, RPL12, RPL13, RPL13A, RPL14, RPL15, RPL18, RPL18A, RPL19, RPL21, RPL23, RPL23A, RPL24, RPL27, RPL27A, RPL28, RPL29, RPL3, RPL30, RPL31, RPL32, RPL34, RPL35, RPL35A, RPL36, RPL36AL, RPL37, RPL37A, RPL38, RPL4, RPL41, RPL5, RPL6, RPL7, RPL7A, RPL8, RPLP0, RPLP1, RPLP2, RPS11, RPS12, RPS13, RPS14, RPS15, RPS15A, RPS16, RPS17, RPS18, RPS19, RPS2, RPS20, RPS23, RPS24, RPS25, RPS27A, RPS28, RPS29, RPS3, RPS4X, RPS5, RPS6, RPS6KA2, RPS6KA3, RPS7, RPS8, RPS9, RPSA, RRBP1, RTL8C, RTN1, RTN3, RTN4, RUNDC3A, RUNX1, RUNX1T1, RUNX2, RXFP1, RYBP, RYR2, RYR3, S100A10, S100A11, S100A6, SAMD12, SAMD4A, SAMD5, SAMSN1, SARAF, SASH1, SAT1, SATB2, SCAMP5, SCARB1, SCD, SCD5, SCG2, SCG5, SCN1A, SCN2A, SCN3A, SCN3B, SCN8A, SCOC, SDCCAG8, SDF2L1, SDK1, SEC11C, SEC14L1, SEC24D, SEC61B, SEC62, SECISBP2L, SEL1L, SEL1L3, SELENOK, SELENOP, SELENOS, SELENOW, SEMA3E, SEMA5A, SEMA6D, SEPTIN11, SEPTIN3, SEPTIN7, SERF2, SERINC1, SERINC3, SERP1, SERPINB6, SERPINE2, SERPINI1, SETBP1, SEZ6L, SEZ6L2, SFMBT2, SFXN5, SGCD, SGCZ, SGIP1, SGK1, SH3BGRL, SH3D19, SH3GL2, SH3GL3, SH3KBP1, SH3RF3, SH3TC2, SHC3, SHISA6, SHISA9, SHROOM3, SHROOM4, SHTN1, SIK3, SIPA1L1, SIPA1L2, SIRPA, SKAP2, SKP1, SLAIN1, SLC12A2, SLC12A5, SLC14A1, SLC17A7, SLC1A1, SLC1A2, SLC1A3, SLC20A2, SLC22A10, SLC22A17, SLC24A2, SLC24A3, SLC25A18, SLC25A3, SLC25A37, SLC25A6, SLC26A3, SLC2A1, SLC2A13, SLC2A3, SLC2A5, SLC30A10, SLC30A3, SLC35F1, SLC35F3, SLC35F4, SLC38A1, SLC38A11, SLC39A10, SLC39A11, SLC39A12, SLC44A1, SLC44A5, SLC47A1, SLC4A10, SLC4A4, SLC4A7, SLC5A11, SLC6A1, SLC6A12, SLC6A17, SLC7A1, SLC7A11, SLC7A5, SLC8A1, SLC9A6, SLC9A9, SLCO1A2, SLCO1C1, SLCO2B1, SLCO3A1, SLCO4A1, SLIT2, SLIT3, SMAD6, SMAP2, SMOC1, SNAP25, SNAP91, SNCA, SNCB, SNCG, SND1, SNRPN, SNTG1, SNU13, SNX10, SNX6, SOCS6, SOD1, SORBS1, SORBS2, SORCS1, SORCS3, SORL1, SORT1, SOX5, SOX6, SP100, SPARC, SPARCL1, SPATS2, SPCS2, SPHKAP, SPIDR, SPOCK1, SPOCK2, SPOCK3, SPON1, SPP1, SPRED1, SPRYD3, SPTAN1, SPTBN1, SPTBN4, SPTLC2, SRCIN1, SRGAP1, SRGAP2, SRGAP2B, SRGAP2C, SRGN, SSBP3, SSH2, SSR2, SSR3, SSR4, SST, ST18, ST6GAL1, ST6GALNAC3, ST6GALNAC5, ST8SIA3, ST8SIA4, ST8SIA6, STEAP1B, STK32A, STK33, STMN1, STMN2, STMN3, STOM, STON2, STX1B, STX7, STXBP1, STXBP5L, STXBP6, SUB1, SULF2, SULT4A1, SUPT3H, SUSD6, SV2A, SV2B, SV2C, SVIL, SYK, SYN1, SYN2, SYN3, SYNDIG1, SYNE2, SYNGR1, SYNJ1, SYNJ2, SYNPO2, SYNPR, SYP, SYT1, SYT11, SYT13, SYT4, SYT7, TAB2, TACC1, TACR1, TAFA1, TAFA2, TAGLN, TAGLN2, TAGLN3, TANC1, TANC2, TBC1D22A, TBC1D4, TBXAS1, TCF12, TCF4, TCF7L2, TENM1, TENM2, TENM3, TENM4, TENT5C, TERF2IP, TESPA1, TF, TFEC, TFPI, TGFB2, TGFBR1, TGFBR2, TGM2, THRB, THSD4, THSD7A, THSD7B, THY1, TIAM1, TJP1, TLE4, TLE5, TM4SF1, TMA7, TMEFF2, TMEM108, TMEM123, TMEM130, TMEM132B, TMEM132C, TMEM132D, TMEM144, TMEM163, TMEM165, TMEM178B, TMEM59L, TMOD2, TMSB10, TMSB4X, TMTC1, TMTC2, TMX4, TNIK, TNK2, TNR, TNS1, TOLLIP, TOMM20, TOMM7, TOX, TOX2, TPD52, TPD52L1, TPI1, TPM1, TPM4, TPT1, TRAM1, TRHDE, TRIM2, TRIO, TRPC3, TRPC4, TRPM3, TRPS1, TSC22D1, TSC22D3, TSHZ2, TSPAN5, TSPAN7, TSPYL1, TSPYL4, TTLL7, TUBA1A, TUBA1B, TUBA4A, TUBB, TUBB2A, TUBB4A, TUBB4B, TXNRD1, TYROBP, UACA, UBA52, UBASH3B, UBC, UBE2E2, UBE2J1, UCHL1, UGT8, UHMK1, UNC13C, UNC5C, UNC5D, UNC80, UQCRH, USP11, USP15, USP22, USP24, USP53, USP54, UST, UTRN, VCAN, VCL, VDAC1, VIM, VOPP1, VPS35, VRK2, VSNL1, VWC2, VWC2L, VWF, WASF1, WBP2, WDFY4, WDR82, WLS, WSB1, WSB2, WWC1, WWC2, WWOX, WWP1, WWTR1, XAF1, XBP1, XKR4, XYLT1, YAP1, YBX3, YWHAB, YWHAE, YWHAG, YWHAH, YWHAZ, ZBTB18, ZBTB20, ZDHHC14, ZDHHC20, ZEB1, ZEB2, ZFAND3, ZFAND5, ZFHX3, ZFP36L1, ZFPM2, ZHX3, ZIC1, ZMAT4, ZNF366, ZNF385B, ZNF385D, ZNF462, ZNF483, ZNF536, ZNF638, ZNF804A, ZNF804B, ZNF98, ZNRF3, ZSWIM6, ZYG11B
Column: EMS83370-supplement-2.xlsx-Supplementary_Table_3-gene_ID
Caption: 17 individuals and 9/16 samples screened from control individuals were further procesed (Fig. 1a; **Supplementary Table 1**)

Genes (1762): A2M, ABCA2, ABCA8, ABCA9, ABCB1, ABCC4, ABCC9, ABCG2, ABHD2, ABLIM1, ABR, ABTB3, ACOT11, ACOT7, ACSBG1, ACSL1, ACSS3, ACTA2, ACTB, ACTG1, ACTN4, ACTR2, ADAM23, ADAM28, ADAMTS17, ADAMTS9, ADAMTSL3, ADARB2, ADCY1, ADCY2, ADCY8, ADD3, ADGRA3, ADGRF5, ADGRL2, ADGRL3, ADGRL4, ADGRV1, ADIPOR2, ADIRF, ADRA1A, AFF1, AFF3, AGAP1, AGBL4, AGTPBP1, AHCYL1, AHCYL2, AHNAK, AK5, AKAP11, AKAP12, AKAP13, AKAP6, ALCAM, ALDH1A1, ALDH1L1, ALDOA, ALK, ALOX5, ALPK1, AMBRA1, AMER2, AMPH, ANGPT2, ANK1, ANK3, ANKDD1A, ANKIB1, ANKRD30BL, ANKRD37, ANKRD44, ANKS1A, ANKS1B, ANLN, ANO2, ANO4, ANXA6, AOAH, AOPEP, AP1S2, APBB1IP, APBB2, APC, APLP1, APLP2, APOD, APOE, APOLD1, APP, AQP4, ARAP2, ARF1, ARHGAP10, ARHGAP15, ARHGAP21, ARHGAP22, ARHGAP24, ARHGAP25, ARHGAP26, ARHGAP29, ARHGAP31, ARHGAP32, ARHGAP42, ARHGAP6, ARHGEF26, ARHGEF4, ARL15, ARL4C, ARL6IP5, ARPP19, ARPP21, ASAP1, ASIC2, ASPH, ASPNAT, ASTN2, ATF4, ATF5, ATG4C, ATG7, ATL1, ATM, ATP10A, ATP10B, ATP13A4, ATP1A1, ATP1A2, ATP1A3, ATP1B1, ATP1B2, ATP1B3, ATP2A2, ATP2B1, ATP2B2, ATP5F1B, ATP5F1E, ATP5IF1, ATP5MC2, ATP5MG, ATP5MJ, ATP6AP1, ATP6AP2, ATP6V0A1, ATP6V0B, ATP6V0D1, ATP6V0E2, ATP6V1A, ATP6V1B2, ATP6V1C1, ATP6V1E1, ATP6V1F, ATP8A1, ATP8A2, ATP8B4, ATP9A, ATRNL1, B2M, B4GAT1, BACE2, BACH1, BAIAP2, BANK1, BASP1, BBLN, BCAN, BCAS1, BCKDHB, BCL11A, BCL11B, BCL2, BEX1, BEX2, BEX3, BEX4, BGN, BHLHE41, BICC1, BLNK, BMP2K, BMPER, BMPR1B, BMPR2, BNC2, BNIP3, BRINP3, BSG, BSN, BST2, BTBD8, BTNL9, C10orf90, C1QA, C1QB, C1QC, C1orf115, C3, C7, C8orf34, CA10, CAB39, CABLES1, CABP1, CACHD1, CACNA1A, CACNA1B, CACNA1C, CACNA1D, CACNA1E, CACNA2D1, CACNA2D3, CACNB2, CACNB4, CADM1, CADM3, CADPS, CADPS2, CALCRL, CALD1, CALM1, CALM3, CALR, CAMK1D, CAMK2A, CAMK2B, CAMK2G, CAMK2N1, CAMKV, CAP2, CAPZB, CARMIL1, CASK, CAVIN1, CAVIN2, CBLB, CBLN2, CBX6, CCDC50, CCDC85B, CCDC88A, CCK, CCNI, CCNY, CCP110, CCSER1, CD14, CD34, CD53, CD59, CD63, CD74, CD79A, CDC50A, CDH10, CDH12, CDH13, CDH18, CDH19, CDH20, CDH5, CDH6, CDH8, CDH9, CDHR3, CDIP1, CDK14, CDK18, CDK19, CDK5R1, CELF2, CELF4, CEMIP, CEMIP2, CEND1, CEP128, CERCAM, CFAP54, CFH, CFL1, CFLAR, CGNL1, CHCHD3, CHD7, CHGA, CHGB, CHL1, CHN1, CHN2, CHPT1, CHRM3, CHST11, CHSY3, CKB, CLASP2, CLDN11, CLDN5, CLDND1, CLIP1, CLIP3, CLMN, CLSTN1, CLSTN2, CLSTN3, CLTC, CLU, CMIP, CMTM8, CNDP1, CNKSR2, CNOT6L, CNP, CNR1, CNTN2, CNTN4, CNTN5, CNTNAP2, CNTNAP3, CNTNAP3B, CNTNAP4, CNTNAP5, COBL, COBLL1, COL11A1, COL18A1, COL1A2, COL25A1, COL4A1, COL4A2, COL4A3, COL4A5, COL5A3, COL9A1, COLEC12, COLGALT2, COX4I1, COX7C, COXFA4, COXFA4L2, CP, CPE, CPED1, CPLX1, CPLX2, CPM, CPNE4, CPNE8, CPQ, CPVL, CRACD, CRACDL, CRB1, CREB3L2, CREB5, CREG2, CRIM1, CRIP2, CRYAB, CSF1R, CSF2RA, CSGALNACT1, CSMD1, CSMD2, CSMD3, CST3, CTNNA2, CTNNA3, CTNNB1, CTNND2, CTSB, CTSC, CTTNBP2, CUX2, CXCL14, CYBA, CYFIP1, CYFIP2, CYP1B1, CYRIA, CYRIB, CYTH3, CYTIP, DAAM2, DAB1, DACH1, DAPK1, DCC, DCLK1, DCLK2, DCN, DDAH1, DDIT4, DDX24, DDX5, DENND1B, DENND3, DEPP1, DERL3, DGKB, DGKD, DGKG, DGKI, DGKZ, DIAPH2, DIP2B, DIP2C, DIRAS2, DISC1, DKK3, DLC1, DLG1, DLG4, DLGAP1, DLGAP2, DMTN, DNAH7, DNAJC1, DNAJC5, DNAJC6, DNER, DNM1, DNM3, DOCK1, DOCK10, DOCK11, DOCK2, DOCK4, DOCK5, DOCK7, DOCK8, DOCK9, DOK6, DPP10, DPP6, DPYD, DPYSL2, DRC11, DSCAM, DSCAML1, DST, DSTN, DTNA, DUSP1, DYNC1H1, DYNLL1, DYNLL2, EBF1, EDIL3, EDN1, EEF1A1, EEF1D, EEF2, EFEMP1, EFNA5, EGFL7, EGFR, EID1, EIF1, EIF2AK3, EIF4A2, EIF4G2, ELAVL2, ELAVL4, ELF2, ELL2, ELMO1, ELOVL7, EMCN, EML4, EMP2, ENC1, ENG, ENO1, ENO2, ENOX1, ENPP2, ENTPD1, ENTREP1, EPAS1, EPB41L2, EPB41L3, EPB41L4A, EPHA3, EPHA4, EPHA6, EPHB6, EPN2, EPS8, ERBB4, ERBIN, ERC2, ERG, ERN1, ESAM, ESR1, ESYT2, ETNPPL, ETS1, ETS2, ETV6, EXOC6B, EXT1, EYA2, EYA4, F3, FA2H, FAIM2, FAM107A, FAM107B, FAM110B, FAM13A, FAM13C, FAM149A, FAM184A, FAR2, FARP1, FAT3, FAU, FBLN1, FBXL16, FBXL7, FBXW7, FCHSD2, FCRL5, FERMT1, FGD4, FGF12, FGF13, FGF14, FGFR3, FKBP2, FKBP5, FKBP8, FLI1, FLOT1, FLRT2, FLT1, FMN1, FMN2, FMNL2, FN1, FNBP1, FNDC3A, FNDC3B, FOCAD, FOLH1, FOSL2, FOXN3, FOXO1, FOXP1, FOXP2, FREM1, FRMD3, FRMD4A, FRMD4B, FRMD5, FRMPD4, FRRS1L, FRY, FRYL, FSTL4, FSTL5, FTH1, FTL, FUT8, FUT9, FXYD7, FYB1, FYN, G3BP2, GAB1, GAB2, GABARAPL1, GABBR1, GABBR2, GABRA1, GABRA2, GABRB1, GABRB2, GABRB3, GABRG2, GABRG3, GAD1, GAD2, GALNT13, GALNT17, GALNT18, GALNTL6, GAP43, GAPDH, GAS7, GDA, GDI1, GFAP, GHITM, GJA1, GLCCI1, GLI3, GLIS3, GLS, GLUD1, GLUL, GMDS, GNA14, GNAI1, GNAQ, GNAS, GNB4, GNG11, GNG3, GOT1, GPC5, GPC6, GPCPD1, GPM6A, GPM6B, GPR158, GPR37, GPR75-ASB3, GPRC5B, GPX1, GPX4, GRAMD1C, GRAMD2B, GRB10, GRB2, GRIA1, GRIA2, GRIA3, GRIA4, GRID2, GRIK1, GRIK2, GRIK3, GRIN1, GRIN2A, GRIN2B, GRIN3A, GRINA, GRIP1, GRK3, GRK5, GRM1, GRM3, GRM5, GRM7, GRM8, GSN, GSTP1, GUCY1A2, GUCY1B1, H3-3B, HCK, HCN1, HDAC9, HECW1, HEG1, HERPUD1, HHIP, HIF3A, HIGD1B, HINT1, HIP1, HIPK2, HIPK3, HIVEP3, HLA-A, HLA-C, HLA-DRA, HLA-DRB1, HLA-E, HPCAL4, HPSE2, HS3ST4, HS3ST5, HS6ST3, HSP90AA1, HSP90AB1, HSP90B1, HSPA1A, HSPA5, HSPA8, HSPB1, HSPH1, ICAM2, ID1, ID3, IDS, IFI16, IFI27, IFI44L, IFI6, IFITM2, IFITM3, IFNGR1, IGF1R, IGFBP7, IGLL5, IGSF11, IKZF1, IL18, IL1RAP, IL1RAPL1, IL1RAPL2, IL4R, IMMP2L, INA, INPP4B, INPP5D, INPP5F, IPCEF1, IQCJ-SCHIP1, IQGAP1, IRF4, ISG15, ITGA1, ITGA6, ITGB1, ITIH5, ITM2A, ITM2B, ITPKB, ITPR1, ITPR2, ITSN1, JAM3, JAZF1, JCAD, JCHAIN, JUND, KALRN, KANK1, KAT2B, KAZN, KCNAB1, KCNAB2, KCNB1, KCNB2, KCNC2, KCND2, KCNH1, KCNH5, KCNH7, KCNH8, KCNIP1, KCNIP4, KCNJ3, KCNK13, KCNMA1, KCNMB4, KCNN3, KCNQ3, KCNQ5, KCNT2, KCTD1, KCTD16, KHDRBS2, KHDRBS3, KIAA0513, KIAA1217, KIAA1549L, KIF13A, KIF13B, KIF1A, KIF26B, KIF3A, KIF3C, KIF5A, KIF6, KIRREL3, KIT, KLC1, KLF12, KLF2, KLF6, KLHL32, KLHL5, KSR2, L3MBTL4, LAMA2, LAMA4, LAMP2, LANCL1, LAPTM5, LDB2, LDHA, LDLRAD3, LDLRAD4, LEF1, LGALS1, LGR4, LHFPL2, LHFPL3, LHFPL6, LIFR, LIMCH1, LIMS1, LINGO1, LINGO2, LMAN1, LMBRD2, LMO3, LMO4, LMTK1, LONRF2, LPAR1, LPAR6, LPCAT2, LPGAT1, LPP, LRCH1, LRFN5, LRIG1, LRMDA, LRP1B, LRP2, LRRC3B, LRRC4C, LRRC7, LRRK1, LRRK2, LRRN1, LRRTM3, LRRTM4, LSAMP, LUZP2, LY6E, LY6H, LY86, LYN, LYNX1, MACF1, MACROD2, MAG, MAGI2, MAML2, MAML3, MAN1A1, MAN2A1, MANBA, MANF, MAP1A, MAP1B, MAP2, MAP2K1, MAP3K5, MAP4K4, MAP4K5, MAP7, MAPK1, MAPK10, MAPK4, MAPRE3, MARCHF1, MAST3, MAST4, MBNL1, MBNL2, MBP, MCL1, MCTP1, MDFIC, MDGA2, MDH1, MECOM, MED12L, MED13L, MEF2A, MEF2C, MEGF11, MEI1, MEIS2, MERTK, MFSD2A, MGAT4A, MGAT4C, MGLL, MGST1, MIS18BP1, MKLN1, MKNK1, MLF2, MLIP, MLLT11, MMP16, MOAP1, MOB3B, MOBP, MORF4L1, MPPED2, MRTFB, MS4A6A, MSI2, MSN, MSR1, MSRA, MT1E, MT1M, MT2A, MT3, MTCH1, MTDH, MTHFD1L, MTPN, MTSS1, MTSS2, MTURN, MTUS1, MTUS2, MVB12B, MYDGF, MYH9, MYL6, MYO16, MYO1B, MYO1D, MYO1F, MYOF, MYRIP, MYT1L, MZB1, NACA, NALF1, NAMPT, NAP1L1, NAP1L2, NAP1L3, NAPB, NAV1, NAV2, NAV3, NBEA, NBEAL1, NCALD, NCAM2, NCDN, NCEH1, NCK2, NCKAP1, NCKAP5, NCOA7, NDFIP1, NDRG1, NDRG2, NDRG4, NDST3, NDUFS5, NEBL, NECAB1, NEDD9, NEFL, NEFM, NEGR1, NELL1, NELL2, NETO1, NFASC, NFAT5, NFATC2, NFE2L1, NFIA, NFIB, NFKBIA, NHERF2, NHS, NHSL1, NIBAN1, NID1, NKAIN2, NKAIN3, NLGN1, NLGN4X, NLGN4Y, NLRP1, NOL4, NOTCH3, NOVA1, NPAS3, NPL, NPTN, NPTX1, NPTXR, NR2F1, NR2F2, NR3C2, NRCAM, NRG1, NRG3, NRGN, NRIP3, NRXN1, NRXN2, NRXN3, NSF, NSG2, NT5DC1, NTM, NTNG1, NTRK2, NTRK3, NUAK1, NUCKS1, NUDT3, NUDT4, NUMB, NXN, NXPH1, NXPH2, NYAP2, OCIAD1, OLFM1, OLFM3, OLIG1, OOEP, OPCML, OPHN1, OSBPL1A, OSBPL3, OSBPL6, OSMR, OTUD7A, OXR1, P2RY12, PABPC1, PACRG, PACSIN1, PAG1, PAK1, PAK3, PALD1, PALLD, PALM2AKAP2, PALMD, PAM, PAMR1, PAPSS2, PAQR8, PARD3, PARD3B, PARP14, PARP8, PCBP3, PCDH11X, PCDH15, PCDH7, PCDH9, PCLO, PCMT1, PCNX2, PCSK1N, PCSK2, PCSK5, PCSK6, PDE10A, PDE1A, PDE1C, PDE3A, PDE3B, PDE4B, PDE4D, PDE7B, PDE8A, PDE8B, PDGFD, PDGFRA, PDGFRB, PDIA4, PDIA6, PDLIM5, PDP1, PDZD2, PDZRN3, PDZRN4, PEA15, PEAK1, PEBP1, PECAM1, PELI1, PEX5L, PFDN5, PFN1, PGAM1, PGM2L1, PGRMC1, PHACTR1, PHLPP1, PHYHIP, PIAS1, PICALM, PID1, PIEZO2, PIK3AP1, PIK3R5, PIM2, PINK1, PIP4K2A, PIP5K1B, PITPNC1, PJA2, PKM, PKP2, PKP4, PLAAT3, PLCB1, PLCB4, PLCE1, PLCH1, PLCL1, PLCL2, PLCXD3, PLD1, PLD3, PLD5, PLEKHA5, PLEKHA7, PLEKHB2, PLEKHG1, PLEKHH1, PLP1, PLPP3, PLPP4, PLPPR1, PLPPR4, PLSCR1, PLSCR4, PLXDC2, PLXNA4, PNMA2, PNMA8A, PODXL, POLR2F, PON2, POU2AF1, POU2F2, POU6F2, PPFIA2, PPFIBP1, PPIA, PPIB, PPM1H, PPP2R1A, PPP2R2B, PPP3CA, PPP3CB, PRDM1, PRDM16, PRELID2, PRELP, PREPL, PREX2, PRICKLE1, PRKAG2, PRKAR1A, PRKAR1B, PRKCA, PRKCB, PRKCE, PRKCG, PRKCH, PRKG1, PRNP, PRODH, PROX1, PRR16, PRRX1, PRUNE2, PSAP, PSD3, PSEN1, PTBP2, PTCHD4, PTEN, PTGDS, PTK2, PTK2B, PTMA, PTN, PTPN1, PTPN12, PTPN2, PTPRB, PTPRC, PTPRD, PTPRE, PTPRG, PTPRJ, PTPRK, PTPRM, PTPRN, PTPRN2, PTPRO, PTPRT, PTPRZ1, PURA, PXK, QDPR, QKI, R3HDM1, RAB31, RAB3A, RAB3C, RAB6B, RABAC1, RAC1, RACK1, RALGPS2, RALYL, RAN, RANBP3L, RAP1A, RAPGEF1, RAPGEF5, RAPH1, RASAL2, RASGEF1B, RASGEF1C, RASGRF2, RB1, RBFOX1, RBM47, RBMS1, RBMS2, RBMS3, RBPMS, RCSD1, REEP5, RELL1, RELN, RERG, RETREG1, RETREG2, REV3L, RFTN2, RFX3, RFX4, RGS12, RGS20, RGS4, RGS5, RGS6, RGS7, RHBDD2, RHBDF2, RHOA, RHOBTB3, RHOC, RIMBP2, RIMS1, RIMS2, RIN2, RIN3, RNF11, RNF13, RNF130, RNF144B, RNF149, RNF150, RNF152, RNF187, RNF220, ROBO1, ROBO2, RORA, RORB, RPH3A, RPL10, RPL10A, RPL11, RPL12, RPL13, RPL13A, RPL14, RPL15, RPL18, RPL18A, RPL19, RPL21, RPL23, RPL23A, RPL24, RPL27, RPL27A, RPL28, RPL29, RPL3, RPL30, RPL31, RPL32, RPL34, RPL35, RPL35A, RPL36, RPL36AL, RPL37, RPL37A, RPL38, RPL4, RPL41, RPL5, RPL6, RPL7, RPL7A, RPL8, RPLP0, RPLP1, RPLP2, RPS11, RPS12, RPS13, RPS14, RPS15, RPS15A, RPS16, RPS17, RPS18, RPS19, RPS2, RPS20, RPS23, RPS24, RPS25, RPS27A, RPS28, RPS29, RPS3, RPS4X, RPS5, RPS6, RPS6KA2, RPS6KA3, RPS7, RPS8, RPS9, RPSA, RRBP1, RTL8C, RTN1, RTN3, RTN4, RUNDC3A, RUNX1, RUNX1T1, RUNX2, RXFP1, RYBP, RYR2, RYR3, S100A10, S100A11, S100A6, SAMD12, SAMD4A, SAMD5, SAMSN1, SARAF, SASH1, SAT1, SATB2, SCAMP5, SCARB1, SCD, SCD5, SCG2, SCG5, SCN1A, SCN2A, SCN3A, SCN3B, SCN8A, SCOC, SDCCAG8, SDF2L1, SDK1, SEC11C, SEC14L1, SEC24D, SEC61B, SEC62, SECISBP2L, SEL1L, SEL1L3, SELENOK, SELENOP, SELENOS, SELENOW, SEMA3E, SEMA5A, SEMA6D, SEPTIN11, SEPTIN3, SEPTIN7, SERF2, SERINC1, SERINC3, SERP1, SERPINB6, SERPINE2, SERPINI1, SETBP1, SEZ6L, SEZ6L2, SFMBT2, SFXN5, SGCD, SGCZ, SGIP1, SGK1, SH3BGRL, SH3D19, SH3GL2, SH3GL3, SH3KBP1, SH3RF3, SH3TC2, SHC3, SHISA6, SHISA9, SHROOM3, SHROOM4, SHTN1, SIK3, SIPA1L1, SIPA1L2, SIRPA, SKAP2, SKP1, SLAIN1, SLC12A2, SLC12A5, SLC14A1, SLC17A7, SLC1A1, SLC1A2, SLC1A3, SLC20A2, SLC22A10, SLC22A17, SLC24A2, SLC24A3, SLC25A18, SLC25A3, SLC25A37, SLC25A6, SLC26A3, SLC2A1, SLC2A13, SLC2A3, SLC2A5, SLC30A10, SLC30A3, SLC35F1, SLC35F3, SLC35F4, SLC38A1, SLC38A11, SLC39A10, SLC39A11, SLC39A12, SLC44A1, SLC44A5, SLC47A1, SLC4A10, SLC4A4, SLC4A7, SLC5A11, SLC6A1, SLC6A12, SLC6A17, SLC7A1, SLC7A11, SLC7A5, SLC8A1, SLC9A6, SLC9A9, SLCO1A2, SLCO1C1, SLCO2B1, SLCO3A1, SLCO4A1, SLIT2, SLIT3, SMAD6, SMAP2, SMOC1, SNAP25, SNAP91, SNCA, SNCB, SNCG, SND1, SNRPN, SNTG1, SNU13, SNX10, SNX6, SOCS6, SOD1, SORBS1, SORBS2, SORCS1, SORCS3, SORL1, SORT1, SOX5, SOX6, SP100, SPARC, SPARCL1, SPATS2, SPCS2, SPHKAP, SPIDR, SPOCK1, SPOCK2, SPOCK3, SPON1, SPP1, SPRED1, SPRYD3, SPTAN1, SPTBN1, SPTBN4, SPTLC2, SRCIN1, SRGAP1, SRGAP2, SRGAP2B, SRGAP2C, SRGN, SSBP3, SSH2, SSR2, SSR3, SSR4, SST, ST18, ST6GAL1, ST6GALNAC3, ST6GALNAC5, ST8SIA3, ST8SIA4, ST8SIA6, STEAP1B, STK32A, STK33, STMN1, STMN2, STMN3, STOM, STON2, STX1B, STX7, STXBP1, STXBP5L, STXBP6, SUB1, SULF2, SULT4A1, SUPT3H, SUSD6, SV2A, SV2B, SV2C, SVIL, SYK, SYN1, SYN2, SYN3, SYNDIG1, SYNE2, SYNGR1, SYNJ1, SYNJ2, SYNPO2, SYNPR, SYP, SYT1, SYT11, SYT13, SYT4, SYT7, TAB2, TACC1, TACR1, TAFA1, TAFA2, TAGLN, TAGLN2, TAGLN3, TANC1, TANC2, TBC1D22A, TBC1D4, TBXAS1, TCF12, TCF4, TCF7L2, TENM1, TENM2, TENM3, TENM4, TENT5C, TERF2IP, TESPA1, TF, TFEC, TFPI, TGFB2, TGFBR1, TGFBR2, TGM2, THRB, THSD4, THSD7A, THSD7B, THY1, TIAM1, TJP1, TLE4, TLE5, TM4SF1, TMA7, TMEFF2, TMEM108, TMEM123, TMEM130, TMEM132B, TMEM132C, TMEM132D, TMEM144, TMEM163, TMEM165, TMEM178B, TMEM59L, TMOD2, TMSB10, TMSB4X, TMTC1, TMTC2, TMX4, TNIK, TNK2, TNR, TNS1, TOLLIP, TOMM20, TOMM7, TOX, TOX2, TPD52, TPD52L1, TPI1, TPM1, TPM4, TPT1, TRAM1, TRHDE, TRIM2, TRIO, TRPC3, TRPC4, TRPM3, TRPS1, TSC22D1, TSC22D3, TSHZ2, TSPAN5, TSPAN7, TSPYL1, TSPYL4, TTLL7, TUBA1A, TUBA1B, TUBA4A, TUBB, TUBB2A, TUBB4A, TUBB4B, TXNRD1, TYROBP, UACA, UBA52, UBASH3B, UBC, UBE2E2, UBE2J1, UCHL1, UGT8, UHMK1, UNC13C, UNC5C, UNC5D, UNC80, UQCRH, USP11, USP15, USP22, USP24, USP53, USP54, UST, UTRN, VCAN, VCL, VDAC1, VIM, VOPP1, VPS35, VRK2, VSNL1, VWC2, VWC2L, VWF, WASF1, WBP2, WDFY4, WDR82, WLS, WSB1, WSB2, WWC1, WWC2, WWOX, WWP1, WWTR1, XAF1, XBP1, XKR4, XYLT1, YAP1, YBX3, YWHAB, YWHAE, YWHAG, YWHAH, YWHAZ, ZBTB18, ZBTB20, ZDHHC14, ZDHHC20, ZEB1, ZEB2, ZFAND3, ZFAND5, ZFHX3, ZFP36L1, ZFPM2, ZHX3, ZIC1, ZMAT4, ZNF366, ZNF385B, ZNF385D, ZNF462, ZNF483, ZNF536, ZNF638, ZNF804A, ZNF804B, ZNF98, ZNRF3, ZSWIM6, ZYG11B
Column: EMS83370-supplement-2.xlsx-Supplementary_Table_3-gene_name
Caption: 17 individuals and 9/16 samples screened from control individuals were further procesed (Fig. 1a; **Supplementary Table 1**)

Paper: PMC6731122 (part 1 of 2)
